Source: Rummagene, which extracts columns of genes from supplementary tables. Genes are given as human symbols even where the study used another organism, and not in the table's order.

Genes (20): GLRX2, ISCA1, NUBPL, BOLA1, AIFM3, BOLA3, LIAS, MOCS1, FDX1, ISCA2, CISD3, RSAD1, FDX2, GLRX5, ISCU, NFU1, CISD2, SDHB, EXO5, CISD1
Column: pnas.2311057120.sd01.xlsx-Homo_sapiens-Human
Caption: Dataset S01 (XLSX)  Click here for additional data file

Genes (26): NUBP1, GLRX3, ERCC2, TYW1B, DNA2, LTO1, BRIP1, DDX11, CTU1, ELP3, ABCE1, XDH, CIAO3, CPSF4, POLR3F, REV3L, DPH2, RTEL1, BOLA2, NARF, FBXL5, DPYD, MUTYH, NUBP2, DPH1, KIF4A
Column: pnas.2311057120.sd01.xlsx-Homo_sapiens-Human_1
Caption: Dataset S01 (XLSX)  Click here for additional data file

Genes (28): POLR3F, ELP3, DPH1, XDH, NARF, RTEL1, CPSF4, DPYD, DPH2, DDX11, REV3L, CTU1, MUTYH, ERCC2, KIF4A, RSAD2, FBXL5, RFESD, BRIP1, NUBP2, GLRX3, CIAO3, TYW1B, BOLA2, NUBP1, ABCE1, DNA2, LTO1
Column: pnas.2311057120.sd01.xlsx-Origin_yeast_human_proteins-Homo_sapiens
Caption: Dataset S01 (XLSX)  Click here for additional data file

Genes (32): DPYD, ABCE1, ERCC2, DDX11, FBXL5, CDKAL1, ELP3, LTO1, NUBP1, RFESD, POLD1, RSAD2, BOLA2, REV3L, MUTYH, ELP4, CPSF4, DPH1, TYW1B, NUBP2, ALAD, NARF, GLRX3, BRIP1, KIF4A, DPH2, DNA2, POLR3F, CIAO3, CTU1, RTEL1, XDH
Column: pnas.2311057120.sd02.xlsx-CIA_tails_in_10_Euk_organisms-Protein_Human
Caption: Dataset S02 (XLSX)  Click here for additional data file

Paper: PMC10623007
